Source: Rummagene, which extracts columns of genes from supplementary tables. Genes are given as human symbols even where the study used another organism, and not in the table's order.

Genes (1886): MBD2, HUS1, TRIM33, RCOR3, PCBP3, COPS7A, MED25, SMARCD2, GPX4, SKIC8, MAGI3, SARNP, POLR1G, HAT1, SNRPD3, H1-4, SNRNP200, DHX15, IPO7, DIDO1, STAT3, INTS1, KPNA6, NAT10, INCENP, TSLIG2, PDHB, GSR, CPSF6, BAX, PCCB, FSCN1, TPR, CUL4A, MACROH2A1, CCT8, RAB5C, NCAPH, ANXA4, PDCD6, CDSN, UBB, FKBP4, ST13, CWC22, NNT, OGT, CKAP2L, NUDCD2, ZNF207, KMT2B, PYGO2, CPNE3, LIG3, MTA2, PWP2, ALDH9A1, GP2, PRR4, PRDX6, ACADVL, CHMP5, CTH, PCK2, FOXK2, FAAP20, PDS5A, AFF3, UQCRC2, TDP1, MRE11, LAP3, PKP2, DARS2, ALG13, FOXK1, RFC1, PDE12, UFD1, TTC33, MAPK14, FANCM, POLK, RPS26, AK9, TUFM, CTC1, RPL22, CPA4, LYZ, ECPAS, SLX4IP, PPIL2, API5, TLN1, BPIFB1, ADNP, BOD1, TPT1, RBM27, DMBT1, CBX3, EFHD2, PAXX, GFPT1, PITPNB, GTF3C4, TPPP, CUL4B, CFDP1, SCAF4, MRGBP, RNF111, NDUFS1, LTA4H, CENPH, SAP30BP, CSNK2A1, DSTN, PCBP1, ABRAXAS1, LCMT1, P4HB, NCAPD2, SRSF5, GNG12, HLA-B, CRK, DMKN, RAB13, RBP1, CS, GSE1, DCK, BUD31, CARM1, NSMCE3, MAGED2, ARPC4, MCMBP, FANCG, RPRD2, GPS1, FASN, SLC18A2, KMT2A, USP5, RSF1, SNRPB, DNAJB4, AURKB, NSD3, ANP32A, NUCLEOLIN, PGD, MDH2, CDK14, IRAG1, TSN, LIG1, TOP2B, ANXA1, WDR43, LARP7, EID3, HNRNPF, USP19, MYL12B, RNH1, SMC1A, DNAJB6, TRIM24, HIBCH, BLVRA, TXNRD1, FRYL, CCAR2, MYL6B, HP, YWHAG, ADSL, MT-CO2, CCDC86, SNRPD1, COQ8B, DDX23, TSLIG3B, ETAA1, ACP1, ASXL2, ACACB, TOX3, SAAL1, JCHAIN, CDC73, GFM1, PPME1, PSPH, RNASEH2A, INTS13, CUTA, SMTN, EP300, BOLA2B, PHF14, KMT2D, HSPA1A, ILKAP, PRIM2, NUDT21, CSTB, CHEK2, GTF2E2, RPL12, PARP2, NPLOC4, CHEK1, CCDC88A, PREP, ZBTB48, APOBEC3A, ME2, USP7, CTBP2, PCGF5, UGP2, OSGEP, NR2F6, OLA1, ANAPC7, PPIH, SMPD4, LONP1, MPST, RNPEP, MKI67, TRPM1, ACAT1, PRAME, ATXN10, HNRNPCL1, MMS22L, RBM25, CDC42, BANF1, CUL2, CLIC1, MACROH2A2, CST6, GINS1, ARHGDIA, QTRT2, CAND1, ESR1, UBR5, LRPPRC, METTL1, GINS3, POT1, DFFA, RFPL4A, GSTK1, SLX1B, PFN1, AK3, PDCD5, CDC45, C11orf98, SHMT2, NSMCE4A, LTF, EXOSC6, CSNK1A1, SUMO2, PRPF40A, SNRNP70, CRKL, RNASEH2B, HSDL2, IMPDH2, CAPG, MED18, PRIM1, CD2BP2, ABCC11, PPIL4, TATDN1, PPP4R3B, NONO, NABP2, MCM6, PGLS, CCT7, BRD4, FDPS, PSMA7, C9orf43, HUWE1, TPRKB, CEP290, HSP90B1, PPP1CC, CHD8, NIT2, RAE1, BAZ1A, MAGEA4, TRAPPC3, PLEK2, UBTF, NELFE, RNGTT, CLPX, CCNI, MLEC, KPNA2, TSEN15, FAAP24, DSCC1, FKBP1A, BLMH, DNAJB2, ALDH1B1, BRD2, PRPF38A, HNRNPA3, DAP3, OAT, ACAT2, RPN2, PCCA, PDPR, TMEM109, GTF2H2, NARS1, MSH6, SFPQ, TARDBP, CMPK1, CAPZA1, IRF2BP2, GTF2F1, FOXM1, YARS1, MUC19, RRM2B, MDN1, SYCP1, NUCB1, NR2F1, EIF4G2, SRBD1, CWC27, TRIM28, PSMD9, TOP2A, POLB, MED20, MED23, ELOA, GRB2, IFT27, SUMO1, FECH, TRRAP, PRC1, SAMHD1, RIOX2, PDXP, HNRNPA1, MTA1, SMS, NR2C1, NAXE, IL36G, MMUT, METTL14, POLD2, PML, ACTA2, NFIB, HMCES, PSMA1, ANAPC1, PCMT1, SMU1, NDUFB4, ACR, FLAD1, ALDOA, BOP1, APTX, CROCC, HNRNPL, CA2, MAPRE1, EEF1G, MAD2L1, APRT, TINF2, ESD, HSP90AA1, DNAJC17, MKRN2, CHD2, HADHA, XYLT1, NASP, EVPL, PEA15, NCAPG, TTC28, PRDX3, CRYZ, NUBP2, EYA3, WDR5, FANCF, SDHA, NUP50, PPP1R26, RPS20, MCM4, COPG2, LEO1, MRTO4, PRKAA2, RBBP7, CDC34, HNRNPK, ATIC, PTBP2, LASP1, MSH4, RUVBL2, RECQL4, NUDCD1, HMGB1, SORBS2, DDX46, DNAJC9, GMPPA, UBE2R2, RUNX1, COPS4, HSPBP1, COPS6, RPS18, GLRX, TRMT2A, HLTF, HNRNPA2B1, PLK1, USP14, CYRIB, CAT, ISY1, CAPZA2, YWHAH, KRI1, DCLRE1A, ZC3H4, TMX1, PRCC, PSMD12, IQGAP1, CLNS1A, CPS1, NAP1L1, WTAP, TUBA4A, HMG20A, SNRPD2, RBMX, AHCY, PPIL3, SNRPB2, STIP1, TCERG1, CLIC2, RCC1, EMD, SMARCAD1, PPP1CB, VPS4B, RACGAP1, SRSF3, HSPA6, ZNF140, DTYMK, TKT, MRPS26, CENPF, EZR, ANXA7, PEBP1, ANP32E, SETX, MCM3, CLTC, AKR1B1, BAZ2A, TADA2B, KIF23, PCBP2, ZBTB10, MAD1L1, FBL, ORC5, BRIP1, PRPF18, NME1, POLI, TRMT6, MRPS23, ADRM1, CPSF7, CKAP4, NEK7, KDM5C, CALB1, GFAP, DDX50, ORC2, MOB1B, BABAM2, RTF1, RPS27L, PUS1, ZC3H11A, SIN3A, TNPO2, ESPN, FUBP1, COX4I1, RFC3, PRDX5, HMGB3, ZG16B, RALY, ALDH6A1, TTLL12, CHD9, TALDO1, LMNB1, SLC25A5, MPG, PPM1A, CSRP1, SUV39H1, RNF220, WRNIP1, SRSF6, MPHOSPH6, RPL23, METAP1, CELF1, HDGF, DNAJC16, SLX4, AHSA1, IFI16, ANXA11, WDR7, GPI, THRAP3, IREB2, PARP14, CLIC4, UFC1, ERCC3, SMARCE1, KHSRP, PSME2, AHNAK, HADHB, FH, AHDC1, HPF1, ALOX5, EIF5A, RPS19BP1, STAT1, GALK1, HSP90AB1, CHAF1A, ARF4, KIF22, TRAP1, GINS2, VCP, CHMP3, RAD1, NRF1, BPTF, ATAD2, YAP1, IHO1, NIFK, COPZ1, RARA, FLNA, USP39, ATP5F1C, PAPSS1, SMAD1, XRCC5, RXRA, TRIM22, RAD52, BRCA1, RCL1, SMR3B, POLR2H, POF1B, GDI1, NOL6, SUPT6H, BID, PHB2, NHERF1, UBA52, NAGK, ORC4, ZFR, CCDC6, TCEA1, UBA3, AGRN, PSMA6, ALDH7A1, UQCRC1, ECM1, MCM7, UBE2D3, XPO5, U2AF2, DYSF, SNX6, UHRF1, CDK7, DDX42, PSMB7, UPP1, HNRNPUL1, TTC19, H1-10, LRRC15, DNAJC8, POLD4, SSU72, GTF2I, ARID1A, FADD, ALDH1A2, PRPF40B, LEMD3, WDR4, DHRS2, SMC6, DNAJC7, PSMD1, CREBBP, SETDB1, ACO1, NSUN5, AHCTF1, ASS1, H2AZ1, CGAS, STATH, PSMC2, TERF1, BRAT1, SSBP1, RPS25, HSPD1, ACTB, SUPT5H, NOSIP, TLK2, SUMO3, WIZ, INTS4, CAPNS1, WDR12, GPATCH11, MCAT, SRM, TUBB, CHTF18, LIN9, PGM1, PGK1, SRRT, SAP18, PTPMT1, LDHA, EXOSC5, RAB7A, DDX18, TRA2B, PDHA1, RBM22, BACH1, CBX1, RPRD1B, NFATC2IP, TYMP, ESCO1, SNU13, UBE2S, ACTN4, MBD3, G6PD, DDX47, BUB3, BKGD, ATP5PO, POLR3F, FIP1L1, GSTO1, PPP2R2A, EXOSC1, RBM42, ERI1, LSM3, CSTF2, NUDC, BLM, THUMPD1, AK6, DIMT1, IARS2, INTS14, HBB, AIP, NOP58, MTHFD1L, TERF2IP, CCT6A, JPT2, HINT2, PUF60, DHX40, FAHD1, SF1, SART1, DDB2, UBA1, XRCC1, HSPA4, MRRF, HTN1, ACAD9, IMP3, TCF20, TBL3, CHD1, ADK, UBA2, NUDT16L1, SERPINB6, CHD3, PPIB, FANCI, TUBA1B, VSIG8, RMI1, UBE2M, NLE1, STYX, PMM2, TGIF2LX, NAA40, FAF1, S100A11, DCAF1, CSTF2T, CSNK2A2, STAG2, GDPD3, TOP1, RBBP4, KIN, TOP3B, RPS7, HDHD5, LUC7L3, RCOR1, RAB11A, TOMM34, TUBB8B, PFAS, ERICH6, POLR3A, ORC1, TP53BP1, RIMOC1, IK, RFC4, NNMT, PIP, CT45A1, ARHGAP44, EP400, IRF9, YARS2, CCNA2, MUC16, SHMT1, SERPINB8, PSME1, CDK11B, DDB1, SHISA6, JMJD6, PDCD4, DECR1, FGF9, FRG1, PSMD4, TBPL1, TSPYL1, PPP1R7, KCTD14, SLX9, DCDC1, SORD, CRNKL1, ACADM, PMPCB, HMCN1, SYNCRIP, SSR4, ECHDC1, SIN3B, RNF20, CYP39A1, SF3B4, EEF1A1, XRCC6, NEFL, PNP, SNX2, HMGCS2, RAD50, MAU2, FUS, AASDHPPT, CTRB1, YWHAQ, XKRX, UBE2V1, OARD1, RPS10, RBM14, LPL, PTCD3, ANXA3, PSMB5, USP28, RBM4, DYNC1H1, FEN1, ANLN, RFC5, PRDX2, GMPS, CCT3, HIRIP3, CMAS, G3BP1, SPOUT1, UROD, PINX1, CSN2, GTF2E1, POLE, RPS4X, CIC, MAT2A, PSME4, ERAP2, MTPN, YWHAE, GALE, SEC22B, MECR, DLST, DUT, KDM5B, TPI1, RPA1, RIF1, MCM2, HIBADH, HSPB1, UAP1, RPS14, YJU2, DDX41, GTF2B, PQBP1, INTS11, PAPSS2, CLP1, EIF6, PIR, SMC4, CFL1, AK1, SKP1, NELFB, CSNK2B, VPS29, RPLP1, VIM, TRNT1, EFTUD2, GNPNAT1, TIPRL, BAG6, PLPBP, ARHGEF9, BDH2, XAB2, BCCIP, GATAD2A, TRIP12, TNKS2, MAGEA1, EWSR1, CSE1L, PPP1R8, CHAMP1, CSNK1D, CDC5L, CENPS, FLNC, PRPF6, EZHIP, NDUFA10, HNRNPDL, SET, MYG1, RBM7, RAD51B, DNAJA1, MCM10, DDT, PRMT5, KIF2A, PSMB1, THOC2, H3C12, POLD1, SMARCB1, INPP1, UBE2N, HNRNPH2, FDXR, RBM4B, ATF7IP, SNIP1, NAB1, YBX1, RPS15A, GAMT, QKI, XRCC4, PRR27, LGALS1, GAPDH, OXCT1, LIG4, POLR2C, HMBOX1, PMPCA, MLF2, MUS81, ETV6, MED4, PRB1, HSPA8, ACAA2, EEF1A2, SLC25A13, LRP1, RECQL5, CBFB, CBX5, ADSS2, RPS8, TIAL1, DDX3X, PIAS4, CHD4, BCL2L12, MUC5B, FAH, GET3, YWHAB, ZMYM6, CFAP44, KDM2A, BEND7, WBP11, ACTR2, GTF3C5, C9orf40, MORC3, DUSP3, SNRPA1, RUNX3, KIF20A, EMSY, POGZ, SERPINB7, MRPS9, ATR, APLF, PCIF1, SELENOH, RPS16, STN1, SMYD5, HSPA9, DDX5, RAVER1, HSPA5, TPM3, KIF6, PRMT6, PIAS1, FOSL2, BCAS2, BTBD8, KAT8, FAHD2A, RGS10, NACA, PRPF8, TERF2, TRIM27, ACOT9, H1-1, YWHAZ, MMP23B, RPS2, HELLS, TOLLIP, PTBP1, MAT2B, PSMD6, PLAA, PDXK, RAP1B, CHD1L, PXMP4, GTF3C1, HDGFL2, ANKRD1, BLVRB, RAN, HELB, GFPT2, HP1BP3, SMARCAL1, RPL11, MOSPD3, SUGT1, ARPC3, RPSA, PDCD6IP, INTS2, PDP1, EEF1D, WDR70, NAPA, TOP3A, RBFOX2, PGM2, SMAD9, CACUL1, CDCA2, FBXO22, CDK4, AZGP1, SSX1, TACSTD2, SART3, SAFB2, CBR3, ERCC1, OTOF, YY2, CLU, NBN, YY1, NCOR2, NACC1, BRD3, PAFAH1B2, ECH1, TSLIG3A, DDX1, RPL27A, RNPS1, MATR3, SPR, MIDEAS, CNDP2, CCS, COASY, PPM1D, HNRNPC, ZNF219, HMGN5, EHMT2, EIF3M, APMAP, PSMB3, PFDN2, PSMA4, SETSIP, PDE6B, GART, TXNDC17, PGAM2, PMS1, OXSR1, ACTL6B, SLF2, TARS1, GARS1, SRSF11, EEF1B2, RNASEH2C, RPP30, SRI, PUS7, KIF2B, CSTF3, SPIN1, ZFP91, PHF3, HMGB2, LANCL1, PRDX1, TNPO3, WDFY3, NLN, MTA3, IRF2BPL, NIPSNAP1, LUC7L2, SNW1, SP100, MTMR4, MAGOH, SMARCC1, NCBP1, SERPINB5, SEPTIN2, BAZ1B, PHAX, EIF2S1, RAD23B, ILF3, MED14, LARS1, CST4, SF3B1, SMC3, ZNF827, PES1, MTHFD1, LMNA, KRT5, ACTL6A, THOC6, AKR7A2, HEATR3, PEPD, UFM1, PYCR1, ESS2, ALDH18A1, C8orf82, GSTZ1, TRPT1, CDK2, YKT6, ISOC1, MTAP, PCNP, HINT1, PPP2R1A, RNF40, SLC4A1AP, TUBB2A, RBM39, IMPA1, PPM1G, STAG1, PPIA, QARS1, CPLANE1, ACD, SNX1, GGCT, DHX37, GLS, PNKP, ALKBH5, ACOT2, SPANXB1, MCM5, LRRC59, DHX38, RPL24, PPP1R10, ARIH2, KAT7, RB1, SBNO1, EPPK1, TRA2A, DBR1, PSMA5, ACO2, SMARCA1, RUNX2, DCLRE1B, IWS1, TBP, ZNF875, HNRNPD, SRP14, NTMT1, UBE2K, U2SURP, WDR3, TWF2, RPL18, UGDH, SF3B3, TCP1, PSMC3, OGDH, EIF2B2, RPA2, CAPZB, LSM2, DNAJA2, USP11, HDAC2, PPP4R2, GTF2F2, TUBA3C, S100A14, BZW2, NT5DC1, CLPP, NUDT1, PIAS3, ZMYM3, ZNF687, DRAP1, MTREX, ETFB, WDR82, EEF2, NELFA, TRMT1, TDP2, CBR1, NIPSNAP2, RNF114, PFKL, CCAR1, SF3A1, CHLSN, ARL3, DIS3, PSMD10, RNF123, RBM6, NPEPPS, HSPH1, LPO, SIMC1, SLC1A3, PRPF4, DNAJB5, UNG, ZNF326, PSME3IP1, THAP12, TOX4, RAD17, HNRNPLL, H2AC8, GANAB, SUPT16H, NSUN2, FHL1, PKP3, CDK1, GCDH, LIN28A, SERPINH1, BYSL, UBE2L3, CDCA5, LMCD1, TRMT112, KIF2C, ZNF320, NAMPT, KIF4A, PSME3, POLDIP2, TSR1, MYH3, PLEC, KIFC1, SIX4, MED15, JPT1, SLIRP, NME2, PABPN1, H2BW1, BPNT1, WRN, LYPLA1, PCNA, POSTN, FBXL18, GLRX3, NUFIP2, SUB1, SF3B6, CTNNBL1, RB1CC1, PAPOLA, SPRYD4, SPAG7, CPSF3, EXOSC4, OGFR, H2AC17, CTBP1, LDHB, RTCB, MTHFD2, H4C16, RAD21, PARP1, XAGE1B, SDSL, CDK9, TONSL, COPS3, CLTCL1, PURB, AKR1B15, DTD1, GTF2H4, EXOSC9, HYOU1, TXN, SLFN5, AAR2, ERCC4, ELOC, ETFA, NSFL1C, MED1, DAZAP1, TUBB4A, HNRNPA0, ATP1A2, DHX16, POLR2I, RPRD1A, XPA, RPLP0, ARF3, LDB1, SMC5, ZMYM2, KDM1A, MRPL40, QNG1, POLR1C, RECQL, SLC25A1, CHERP, SSRP1, ASH2L, ABHD10, CALML3, PHB1, UBXN1, NCOA5, PSMB6, SUCLG2, APEX1, L2HGDH, MCCC1, HCFC1, UBE2I, RAC1, AARSD1, PLRG1, MSH3, XRN2, GIPC1, SERPINB1, NR2F2, ENO1, SF3B2, UCHL3, PPID, FTO, NT5C, YBX3, DLD, TANK, CUL3, RBM8A, PIN4, RPL29, NUMA1, HNRNPH1, GCFC2, ADH5, GABPA, CCT2, ORC3, UBE2E1, ESCO2, PHGDH, CCND2, PDIA3, TNPO1, QRICH1, ARK2N, LOC102724023, VBP1, SNRPA, POLR2E, SUPT4H1, ORC6, NUSAP1, CCT4, NXN, PSMC1, IDH2, PPM1F, HBA2, PSMD8, RAD51C, LYPLA2, PPP4R3A, BROX, PKM, WDHD1, PARK7, IDH3A, DLAT, ATP5F1B, DNMT1, TIMM44, ZRANB2, LZIC, DHX9, SNX3, CST1, SCYL1, NXF1, MAFF, ESRRA, MAP4, ATP5PD, F13A1, MAGEC1, UBLCP1, RPS3, ITPA, SMARCA4, CCT5, PYCR2, MDH1, GMFB, PTGR1, HNRNPR, CHCHD2, MAP2K3, DDX21, CRNN, NR2C2, LRWD1, AKR1A1, PPM1B, MED19, ATP5F1A, RBM17, POLR2B, NPM1, SLU7, RCC2, GATAD1, HMGA1, VAT1, PYCR3, PMS2, SMC2, DPF2, GSDME, POLDIP3, AARS1, EXOSC10, DEK, TSEN34, RPS17, TOE1, TBCA, JADE1, SMUG1, CIRBP, HMBS, C6orf58, PSMA3, PRMT1, LGALS3BP, AQR, MED17, SMARCC2, SIRAL1, PRPF31, PDIA6, CCDC82, ASNS, RRM2, RPL8, NELFCD, NIN, EXOSC2, PTPA, MED12, PA2G4, VRK2, ACTR1A, FLYWCH2, XPO1, CKB, PHF6, DDAH2, SOD1, PDS5B, HDAC8, FKBP5, C3, CDKN1A, RPA3, CFAP20, CKMT1B, DOK3, ATM, PPWD1, PSMD2, ACOT7, PSMA2, MAPK8, ALDH2, RAD54L2, FABP5, GOT2, MEMO1, CHAF1B, HBD, TAX1BP3, ELAC2, PSMD5, TLK1, NDUFV1, MSH2, TST, SRSF10, CACYBP, WAPL, ADAT3, SBSN, MED24, H1-0, IDE, COIL, RBM12, DHX8, CTR9, ATP5MF, DDX39A, ACLY, UBR7, PSMG3, CWF19L1, SRSF7, BTAF1, HSPE1, GFUS, H2AC21, SMCHD1, RBM12B, SF3A2, HNRNPM, MDC1, KDM2B, VCL, PSMC4, ILF2, ADAR, JUN, FANCL, POLD3, SRSF1, SSB, NANS, SPTAN1, LACRT, MASTL, FABP3, VMO1, ENO2, PYCARD, DMAP1, SMARCA5, PAFAH1B3, BCL11B, PPIL1, RTCA, H2AX, PFN2, RING1, OTUB1, TIGAR, RRP9, GATAD2B, PPP1CA, FKBP3, PYGB, NDN, RNMT, S100A16, PARG, GDI2, RBBP8, EXOSC8, SOD2, PBX2, STRAP, H2BC11, TOPORS, RALYL, NEDD8, NCAPH2, SYPL1, BOD1L1, EAF1, RYBP, ACACA, SON, NCCRP1, PIAS2, SCRN2, SNRPE, MCCC2, IFT25, CDCA8, TIA1, TCEAL4, PBK, PSMC5, TUBB4B, PAICS, SARS2, CUL5, NFIC, SAE1, HMMR, POLR3C, RPL23A, TRMT5, DDX39B, USP48, NDUFS2, GLUD1, CARS1, LUC7L, TBCB, FLNB, PDAP1, PRB2, PPP1R11, TK1, CENPB, TP53I13, PLIN3, RPS24, RPL6, KDM3B, TYMS, PPP4C, PSMF1, PSPC1, PAF1, TMEM214, SRSF2, SRSF4, SEPHS1, FAM50A, MLH1, MAPK1, TRIM29, ZNF638, CEP152, PRPF19, IL18, RAD9A, IDH1, HADH, METTL3, C9, PTBP3, PPP2CB, HLA-A, RMI2, BARD1, TOPBP1, DNAJB1, RPLP2, CPSF1, ABHD14B, SFN, ADISSP, NDUFS3, RACK1, COTL1, FANCA, EMG1, MAPK13, DKC1, FANCD2, SF3A3, COX7A2, WDR36, TPX2, TXNL1, RPS23, EXOSC7, PRMT8, PIN1, TAGLN2, POLR2A, ANP32B, PSMC6, ABAT, BIRC5, CRIP2, GINS4, RAB10, TMPO, POLA1, NDUFV2, EIF4A2, HMGCL, EIF4A1, EME1, RANBP1, DTL, TFAM, ANXA2, PMVK, ERCC2, ADPRS, GSN, NEIL2, KHDRBS1, KPNB1, SBDS, NSMCE1, SRSF9, MTHFS, RTF2, STOML2, HNRNPU, ECHS1, RNF135, CDC37, RUVBL1, AK2, SMNDC1, ATRIP, ZNF582, FAM199X, EIF4A3, MYH9, GSTM3, PC, STMN1, HDAC1, KPNA5, REXO2, HSD17B10, DDX17, H2BC12, RFC2, GTF2H1, HNRNPAB, HNRNPH3, PGK2, FANCB, SAR1A, CFL2, PSMD11, DAXX, SYMPK, CPNE1, KPNA1, DDX49, KRT10, NADK2, SBNO2, ANXA5, PSMD3, LEMD2, CHMP4B, DCPS, TSFM, CDK6, COPS8, HNF1A, GRHPR, SNX5, RARS1, NOP56, PSMB2, TCF12, RBBP5, TKFC, ASPRV1, GLO1, HEBP2, CSTF1, GLOD4, KLF16, ATP5PB, ADGRL2, PPA1, NTPCR, GRWD1, NAE1, RTRAF, RXRB, PRKDC, PTPN2, RPIA, NOP2, PLP2, RPS6, IRF2BP1, CGGBP1, SPINK5, GSTP1, GPKOW, ASPSCR1, RAD18, DDX27, PSMD7, UBE2T, SMARCA2, DCAF13, ELAVL1
Column: 41467_2025_56834_MOESM4_ESM.xlsx-U2OS_WT_vs_sgCHAMP1_1-Gene_Symbol; 41467_2025_56834_MOESM5_ESM.xlsx-U2OS_WT_Dox_vs_-Dox-Gene_Symbol; 41467_2025_56834_MOESM5_ESM.xlsx-U2OS_sgCHAMP1_Dox_vs_-Dox-Gene_Symbol; 41467_2025_56834_MOESM5_ESM.xlsx-U2OS_sgPOGZ_Dox_vs_-Dox-Gene_Symbol

Genes (1563): SRSF9, POLD3, PABPC1, STAT3, SLIRP, PWP2, TCF12, UBE2E3, SHMT1, POP7, SBNO1, RPRD2, UQCRFS1, NDUFB10, MTA1, CAPZA2, MED12L, FAHD2A, ACTN1, ESYT1, HADHA, LDB1, SPIN1, NT5DC1, HSPA9, NAP1L4, ILF3, TRA2A, CS, PC, DDT, TUBA4A, CPNE3, CHD3, HUWE1, RBBP7, SBDS, RPLP1, ACADM, EIF4A1, CPNE1, SUPT4H1, FOXK2, MYH10, MED23, ADK, CCT3, NR2F2, PPIB, RFC2, TRA2B, NXF1, DCLRE1A, MRPS9, NFIC, GABPB1, SNRPD1, PSMA1, SARS2, SF3A1, SF3A3, POLDIP2, WTAP, PSMA5, TOP2A, CLTCL1, FUBP1, BLM, CDK6, PPA1, CDK1, PIAS2, SEPHS1, IRF2BP2, CPS1, RACGAP1, TRMT61A, CT45A1, CRKL, PARP2, PUS1, EXOSC7, UFM1, CHLSN, LUC7L2, RBM25, CUL3, UGDH, ATP5PD, ENO1, CSRP1, PAICS, BRIP1, EMD, CHD1L, PARG, AQR, RNH1, YLPM1, RCC2, API5, DLST, CRYZ, MOB1B, EXOSC5, OAT, AHCY, CDKN1A, MED1, RAB1A, AKR7A2, ZNF326, CYB5R3, KDM3B, RCC1, TRIR, NKPD1, RANBP1, INTS3, HSP90AA1, NUCLEOLIN, NSUN2, BRCA1, ACLY, SAE1, H1-10, RBM4, POLR3F, FH, RAE1, ABHD10, CHD9, CHMP5, ASPDH, CSTB, OCIAD2, MYO10, DDX1, PSMD1, PCNP, GDI2, PAPOLG, GLUD1, MLF2, TP53BP1, PGM2, HDGFL2, SF3A2, CCND2, BPIFA1, BOP1, POLD4, PFKL, GSTP1, EEF1D, ZC3H11A, THRAP3, HNRNPUL2, DBT, ERCC4, CLIC4, FBXL18, TRMT61B, NCAPD3, ACD, PRDX2, BCAS2, MAFF, LDHB, IARS2, CDK2, MDH1, HNRNPH3, CDSN, DCAF1, SERPINH1, NUFIP2, ABHD14B, AAR2, SF3B3, MAGOH, LEMD3, GSR, SLX4IP, KIF2A, ORC3, VRK2, DNAAF5, PSMB3, PGK1, SAMHD1, BARD1, ZFR, SLC4A1AP, CSNK2A2, TRMT6, TPX2, MAGEA4, ACTG1, MEMO1, UTP4, SAMD9L, TCEA1, NDUFS8, CREB1, GTF2I, LASP1, RRM2, PABPN1, RBM17, MYL12B, ABAT, CBR1, OIP5, RPS14, FPGT, MCM3, ATF7IP, CHD8, COPS4, PSMD4, PIP, KPNA2, EEF1A1, BEND7, FKBP1A, CLNS1A, UBXN1, PPP4R3A, XRCC6, IFT27, THOC2, TAX1BP3, TLK1, FBXO22, IPO7, ATP5PO, RAD50, MED24, H2AX, RAN, CLIC2, VPS13D, NIPSNAP1, RPS5, MACROH2A2, RPS17, ILKAP, HNRNPUL1, LZIC, FOXK1, RPS3, SMARCC2, BAZ1B, ETHE1, PFDN2, SLC25A5, QKI, TUBA3C, CHAMP1, RIOX2, JCHAIN, PMS2, RNPEP, MAGEC1, USP7, GCFC2, ESR1, PDIA6, WBP11, INTS1, DIRAS2, FLNB, HNRNPM, TMEM43, GFUS, PTBP2, INTS13, EIF3M, PCBP2, DDX17, ILF2, VCP, SF3B5, TOMM34, EPPK1, DDX27, PPME1, DHX15, CLPX, CMPK1, SMC4, NUDT21, TUFM, ZNF207, APRT, POTEE, PYCR3, SMARCA1, CDC37, MYH9, ZBTB10, TUBA1B, POLR2E, MORF4L1, GFM1, ANP32B, CPSF7, UBR1, H2AC21, ASH2L, TLN1, NAV3, BRPF3, ERCC1, WAPL, TSPYL1, PDPR, CBX1, EIF4A3, NXN, TMEM109, AURKC, VIM, TKT, MRGBP, PYCR1, H2AC17, PSMA3, CHMP7, METTL1, NME7, GTF2F1, KPNA6, DNAJA2, DYNLL1, IRAG1, OTUB1, CDCA2, PSIP1, MTHFS, PDS5B, RPS10, RECQL4, CDC42, KIN, AK3, LEO1, NASP, EEF1A2, PSMC6, AHSA1, MSH4, UBE2L3, TWF1, SKIC8, PPIL4, DLD, HNRNPK, CAPZA1, NELFE, ACP1, DHX38, KRT10, HBB, MAD2L1, HDAC1, DHX8, CFL1, CTBP1, UBE2M, USP14, KIF4A, SAR1A, PNKP, IL18, MRPS28, SETX, SRSF6, CEP104, ANXA11, ACADVL, CAD, SUMO2, GRPEL1, GATAD2B, CHEK1, SRRT, EMG1, HMCES, RNF182, TIPRL, UBE2T, L2HGDH, LYPLA1, NAE1, SMARCE1, SOD1, FOSL2, TOR1AIP1, AURKA, RNF20, TIAL1, ADSS2, NUP50, EME1, ZBTB48, PAF1, CHAF1A, DDX42, CTNNBL1, PSMD12, RIC8A, RAB5C, SNRPG, NEK7, PRDX5, CCT7, PSMC2, CYRIB, PSME1, TCERG1, LTF, SNX2, CDCA5, HNRNPLL, DDX23, TWF2, SNRPA1, RAD54L2, NEFL, OXSR1, YWHAB, WAC, HSPBP1, ELL3, PNPT1, CSTF1, EDF1, WDHD1, ANXA2, ACADS, ZC3H4, METTL14, MCM10, MED20, NACC1, PPP1CB, SNRPE, CENPF, POF1B, SGF29, PDCD6, RBM6, H4C16, ADNP, SMARCAD1, MCCC1, UBLCP1, GBE1, HNRNPC, SLX9, PDCD5, PES1, ENO2, MAPK8, FANCG, RBM4B, ME2, ALDH6A1, LUC7L3, PSMD11, DCUN1D5, DDX50, NAMPT, LONP1, VRK3, ASNS, POLB, RALY, PEA15, SCAF4, PPP1CA, SRSF4, EID3, PLAA, PRPF3, MTHFD1, C1QBP, PCMT1, HNRNPF, KPNB1, TXNRD1, DCPH1, PUS7, ALKBH5, MTHFD1L, HSP90B1, POLR2I, MED12, CD2BP2, BROX, APEX1, WIZ, ACTB, HCFC1, RPSA, SNRPA, GART, NUDCD2, GANAB, OSGEP, TUBB8B, PPM1G, SNRPB2, POLD2, CAPZB, CUL4A, LMNB2, GSN, SLX1B, PA2G4, YWHAG, MED25, CFL2, RACK1, PSMB2, GDI1, DCPS, SMARCA4, NUMA1, NUDC, RBP1, EMSY, RBM15, HNRNPA1, PRKDC, NIPBL, DNAJA1, MATR3, ALDH18A1, DBN1, TMPO, NELFA, SUMO1, NEIL2, EZR, PIAS4, PIN4, HMGB1, ELAVL1, POU2F1, CUL4B, SNRPD2, PRPF40A, POLK, PPWD1, CDK4, SNW1, NONO, RAB11A, BUB3, SDHA, PRIM2, PIN1, INCENP, ACACB, PCCA, PNP, TARS1, GATAD2A, USP28, KHDRBS1, WDR90, P4HB, CENPB, WDR70, TFEB, MCM7, TRIM33, BASP1, SF1, COPS6, AKR1B1, PSME3IP1, APLF, CBX5, PLK1, DDX3X, EP300, FABP5, POLD1, PHGDH, TRIM24, ACOT7, PYGM, DARS1, ARID1A, PYGB, IQGAP1, PHB2, MMUT, HNRNPA2B1, PSMC1, CDCA8, GRB2, DEK, MTHFD2, CCDC117, STIP1, CWF19L1, LMNA, PCK2, ALDOC, DPYSL2, MAD1L1, GTF3C2, AASDHPPT, PRPF31, DHX40, PSMB6, TUBB3, RUNX1, PINX1, CRIP2, SMC3, POGZ, PML, EXOSC10, CAND1, TSEN34, SNRPB, RSF1, TOX3, PRPF8, FANCL, TMX1, KIF18B, TARDBP, G3BP1, CNDP2, XAB2, U2SURP, BCCIP, PREP, SRSF2, GINS3, RPS4X, ATIC, ACTR2, TIGAR, ZNF827, KIFC1, CCT4, NEDD8, SMC2, NCOR2, DSTN, TRMT1, RBM14, ACTA2, GINS1, EWSR1, PHAX, EP400, YBX1, SETSIP, FANCF, HNRNPR, PLIN3, SMTN, GPI, DDX46, MT-CO2, SHMT2, SUB1, ANXA1, ARAP1, DDX47, RNASEH2C, CUL2, HNRNPA0, TOPORS, METTL3, IFI16, RMI1, USP5, SUCLG1, RFC3, DLAT, SP100, NSMCE1, TOPBP1, DUT, BRD2, PPP4R2, SRSF1, NDUFS1, MAP2K3, ENOPH1, RAB10, LRPPRC, DHX37, PLRG1, SNRNP200, FANCD2, LIG1, RXRB, POLA2, POLR2B, MYL6, CCT5, BRAT1, RTCB, MOGS, GAMT, TUBB, SORD, TXNL1, CSE1L, PPM1F, PSMC5, SNU13, YWHAZ, HSPA5, FASN, HSPH1, TRIM23, SSB, SURF6, TTLL12, FGG, ANP32A, NHSL2, KAT7, MAT2B, HLTF, COX5B, NQO1, PPP1R8, EIF4H, CACYBP, NRF1, MAT2A, RBM3, PSMB1, HIBADH, PAFAH1B3, NAP1L1, EEF1G, NUSAP1, EXOSC9, HSDL2, TCP1, RECQL, NOL6, DNAJB1, CCAR2, PMPCA, SKP1, RAD52, SIN3A, ITGB1, UBE2S, GIPC1, BLVRB, NLE1, AIP, CBFB, DCLRE1B, CHTF18, H1-4, PPIL1, CSTF2, CPOX, CBX3, TERF2IP, MACROH2A1, TOP3A, PGLS, A1CF, RPS20, EIF3F, RAD18, NDUFV2, HSPA4, ADAR, RMI2, GSTZ1, SKP2, DDX39A, SYCP1, ANKRD1, TFIP11, RCOR1, JMJD6, CIT, KDM1A, MAGEA1, ZCCHC8, OGFOD1, PPP2R1A, GTF3C3, ANP32E, PFN2, TOP2B, TIA1, MPG, PSME3, RTF1, RBM19, ECHS1, GALE, ARF4, THAP11, MEN1, RNMT, HDAC2, MUS81, DAZAP1, TRAP1, POLDIP3, FDXR, AKR1A1, SMARCA5, RHNO1, EEF2, FANCM, MTA2, ATXN10, CSNK1A1, PPP4R3B, UFD1, CALML3, PPP1R7, DIS3, ANLN, PARK7, U2AF2, XRCC5, NUP155, PPP3CB, IMPDH2, NAGK, MTPN, NOSIP, MRE11, ECI1, CTR9, LEMD2, CDK9, DNAJC7, HSD17B10, PSMC3, UMPS, TINF2, XPOT, RPA2, ARL3, HBD, PSMD2, HSPA1A, CLTC, ERCC3, BYSL, HDGF, GSE1, TBCA, RNF114, RPL24, PUF60, UQCRC2, PCIF1, H2BC12, SMARCA2, ELAC2, ANXA6, SRSF11, NUDCD1, PFAS, SRI, FAHD1, VPS29, CDC73, FKBP5, SIRT1, DNAJC8, SYNCRIP, PDHB, PSMA7, FLNC, XAGE1B, HIRIP3, REXO2, PIAS3, ERCC2, MTA3, BAG2, G6PD, CREBBP, UBE2E1, HNRNPL, RAD51C, ANXA5, CHMP4B, NCBP1, PPP4C, CHD4, INTS4, DNAJC9, POLR1A, CCAR1, PPIA, STRAP, RPL27A, GRSF1, OXCT1, SLF2, SCRN2, USP39, CAPG, RBBP4, LYZ, DHX16, RBM42, DMBT1, STMN1, PPIH, QTRT1, CCT6A, TRMT1L, NR2C1, STAG2, ALDH1B1, ETFB, SMARCD3, GARS1, TRMT5, ACOT2, PKM, ATP5MF, H2AC8, FBL, GRHPR, ATRIP, EIF4A2, SETDB1, TDP1, EIF2S1, LUC7L, TPRKB, SMC5, PITPNB, HNF1A, BCLAF1, EFTUD2, FEN1, DARS2, TOP1, POT1, IRF2BPL, METAP1, PPID, CDK14, IFT25, ISOC1, SUPT16H, PCNA, LIG4, UBA1, CORO7, RAB7A, RB1, NR2C2, STAT1, RPS24, PHLDB1, POLR1C, HMGB2, XRN2, PSMA2, UAP1, PSMD7, CPSF6, CKB, PDS5A, POLR1G, LAGE3, ATP5F1B, TBPL1, ABRAXAS1, RNF2, DAXX, INTS14, SMARCD2, STN1, HSPB1, QRICH1, NLN, SLF1, UBE2V1, XPO1, PFKFB3, PRPF4, RNASEH2B, GTF2E1, RAD51, TK1, GSDMD, ZNF384, FUS, TPR, RBM10, SIMC1, CHORDC1, SPTBN1, RTF2, HNRNPA3, SUGT1, NME1, GSTO1, RUVBL1, RAVER1, SAAL1, MPST, TKFC, OGFR, SMU1, RALYL, FLYWCH2, MED16, PSMD5, YWHAE, GLRX3, CCNA2, RBFOX2, ELMO2, ORC2, SEC22B, SRSF7, PIAS1, WRN, PPM1D, NPLOC4, PSMD8, PSMB5, THUMPD1, YWHAQ, NSFL1C, RBM5, MAPK1, RAD21, PRDX1, SSRP1, KCTD14, OLA1, CMTR1, PAPSS2, TSEN15, RFC5, SNX1, PMS1, GSTK1, STOML2, SFPQ, NELFCD, RRM1, TPI1, SUGP1, STUB1, PSMD14, PDIA3, PDXP, H2BC17, SSBP1, MDH2, RPL23, PLEC, NCAPG, TNPO1, WDR74, CWC22, HMGA1, PSMD3, NNMT, CENPS, UBA2, NR2F1, AURKB, CCT8, MCM5, USP48, BZW2, COX4I1, SNX5, EXOSC4, PRCC, GLS, RBBP8, MOSPD3, SARNP, CLPP, TRIP12, INTS11, HNRNPU, NIT1, CDC45, ANXA4, SPATA7, SMAD9, ZRANB3, NOP56, SART1, RFC4, PTBP1, RALBP1, IRF2BP1, CDC5L, CALB1, ESD, GFAP, SF3B4, MIDEAS, FAM50A, PGRMC1, ARF3, RARS1, PRKAA2, DDX18, CMAS, L3HYPDH, PFN1, NANS, ST13, CDK11B, PPP2CB, DDX11, HELLS, H2BC11, TRMT2A, PPM1A, CLIC1, SMARCB1, CASP2, ZFP91, PRPF6, DHX36, UNG, FDPS, PQBP1, NAXE, MSH3, CDK7, ANXA3, PCBP3, AK1, PRPF19, HNRNPH1, DNAJB2, GTF3C5, TIMM50, MRPS23, MCCC2, POLE, PHF3, SMPD4, NT5C, HNRNPD, RNF216, BAG6, COASY, DDB1, SAP30BP, MCM6, HNRNPCL1, UBTF, DTYMK, ACAT1, PMPCB, MICALL2, PPP1CC, ID1, MEIKIN, NELFB, NBN, TADA2B, NDUFA10, AZGP1, HADH, ACAA2, UBXN7, ACAD9, UBE2N, FANCI, CCDC78, GNPNAT1, HINT2, DCAF7, RBM39, ORC5, HP, SLX4, RUNX2, MORC3, ZG16B, MKI67, PCCB, CHMP3, LANCL1, QNG1, ATP5MG, PARP1, RPL27, PAPOLA, UBA3, WDR5, ADRM1, NPM1, QARS1, ATP5F1A, DDX21, GMPS, ANXA7, HSF1, FAAP24, SNX6, HNRNPAB, NCAPH, PAXX, PSMA4, DNMT1, RECQL5, ATM, NUP93, ATN1, CCNH, BRD3, UHRF1, TSLIG3B, HP1BP3, STON2, CNN3, HUS1, PCBP1, MMS22L, NFATC2IP, ZNF638, SIRAL2, FIP1L1, SNRPD3, IMP3, MDN1, DFFA, GALK1, RBM27, PRMT1, MRPS14, COPG2, GET3, SHCBP1, EXOSC6, KIF2C, NME2, SMNDC1, YJU2, NAB2, CPSF1, SUCLG2, MCM4, MSH2, NCAPH2, SUPT5H, ALDH7A1, MAPK13, PEBP1, H2AZ1, DIDO1, TERF2, FASTKD4, KHSRP, RUVBL2, PPIL2, CARM1, RIF1, TYMS, APTX, ABCB7, NAT10, TRIM27, PKD1L1, CTDP1, TXN, TONSL, ALDOA, DHX9, PRDX6, NUDT1, PTBP3, CIP2A, CTNNA1, PSPC1, HDHD5, STAG1, HSPA8, PRDX3, KIF20A, UBFD1, FSCN1, RPL22, PEPD, DDAH2, HBA2, PDCD6IP, RAD1, ECT2, USP11, KIF23, RXRA, KIF2B, CCT2, DDX39B, PAPSS1, TBCB, NDUFA6, LIG3, IK, BTAF1, POP1, RAD9A, LMNB1, ZNF281, CFDP1, PRMT5, OGDH, DNAJB5, TUBB4B, CAT, QDPR, RPL12, SYMPK, HNRNPDL, LDHA, UQCRC1, TRIM28, CPSF2, ATAD2, SAFB2, ACTN3, PRKCSH, SUPT6H, ACTL6A, HSP90AB1, UCHL3, RING1, FKBP4, SRSF10, SF3B2, VPS4B, MTAP, RAD23B, MAPRE1, TAGLN2, HSPD1, ACACA, DSCC1, PMM2, CA2, TMED10, GLO1, LRWD1, CSTF3, PDE12, DNAJB4, COTL1, ZNF140, XRCC1, RPS7, DKC1, SART3, DDX6, TOX4, BANF1, RGS10, SMC1A, DRAP1, TSN, GLOD4, GTF2B, NDUFS3, NCAPD2, SMARCC1, WDR82, KCTD15, RPN1, UBE2D3, PDHA1, THOC6, POLA1, HGH1, ORC1, MED4, RPA3, PPIL3, ORC4, ATP5PB, CSNK2A1, MED15, VRK1, KLF16, EIF5A, ENY2, TRIM22, FLNA, SRSF3, EZHIP, AHNAK, TERF1, BLMH, MED27, GINS4, ALDH9A1, CIRBP, FAAP100, DHRS2, MCM2, NSUN5, EXOSC2, GPKOW, PRMT6, KDM5C, PTPA, GAPDH, PSMD6, SET, TALDO1, RNF40, SRSF5, ADSL, BRD4, RPL8, CPSF3, CRABP2, SBNO2, NSMCE3, YY1, SMCHD1, IDH3A, RBM12, RTCA, HSPE1, ATP5F1C, ELOA, NR2F6, HMGB3, PMVK, NDUFB4, SMC6, MSH6, SMARCAL1, TOP3B, MYL6B, PRIM1, IDH1, TUBB4A, EIF6, BLVRA, RBM8A, PGD, DDX5, CTBP2, ACO2, TST, CBR3, RNASEH2A, CTC1, RCOR3, CRNKL1, RBMX, SUMO3, RFC1, LGALS1, UBB, HAT1, TBL3, FANCA, HNRNPH2, PGAM2, PDXK, UBE2I, GOT2, ARHGDIA, ECH1, NACA, NUBP2, ETFA, ALDH2, DMKN, COPS3, SNRNP40, MAGED2, CHAF1B, HADHB, GRWD1, MLH1, MDC1, HMGCS1, HMBOX1, NCOA5, RPL11, EXOSC1, PSMA6, IPO5, LTA4H, MTREX, NSMCE4A, RTRAF, HELB, POLR2A, LSM4, CGGBP1, MYG1, PBK, PPP1R10, ARPC3, PDCD4, GPATCH11, PYGL, ADISSP, UBE2K, CARS1, USP3, ATR, CIAPIN1, MBD3, CELF1, UBR5, PHB1, NPEPPS, RBM22, PSMD13, SPR, BAX, ACTN4, CARHSP1, SOD2, DUSP3, PAFAH1B2, SIX4, SF3B1, JPT2, NCCRP1, WDR12, DPP3, TXNDC17, RNF111, XPO5, RPRD1B, PRAME, H3C12, KIF22, TLK2, DDB2, RPA1
Column: 41467_2025_56834_MOESM4_ESM.xlsx-U2OS_WT_vs_sgCHAMP1_2-Gene_Symbol

Paper: PMC11832927
